Source: Rummagene, which extracts columns of genes from supplementary tables. Genes are given as human symbols even where the study used another organism, and not in the table's order.

Genes (34): ARHGEF2 ATP5PB BRINP2 CCT8 CD248 CD9 CLN6 CORO1A CRYAB CYP2R1 EIF3I EMP3 EPS8L1 EXOC3 FBN1 FBXO7 GLUL HNRNPK KRT82 LIPE NIBAN2 NPR1 PGM1 RAB27A RAD23A REEP5 SEPTIN11 ST13 STX5 TXNDC5 UBB USP9X VTN XRCC5
Column: jci-134-176161-s070.xlsx-11_Resist_vs_Sensit-Gene_ID

Genes (906): ADAMTS17 ADAMTS19 ADAR ADNP AFF1 AFF3 AFF4 AHCTF1 AHDC1 AHR AKAP8 AKAP8L AKNA ALX4 ANKZF1 APTX AR ARID2 ARID3A ARID5B ARNT ARNT2 ASH1L ATF1 ATF2 ATF3 ATF4 ATF5 ATF6 ATMIN ATOH8 BACH1 BARX2 BATF BATF3 BCL11B BCL6 BCL6B BCLAF1 BDP1 BMAL1 BMP2 BNC1 BNC2 BOLA3 BPNT1 BRPF1 CAMTA2 CARHSP1 CBFB CCDC71 CD36 CDC5L CDX1 CDX4 CEBPA CEBPB CEBPE CEBPG CEBPZ CENPB CENPT CHD1 CHD9 CHRAC1 CIC CIZ1 CLOCK COPS2 COPS3 COPS4 CPSF4 CPSF4L CREB3 CREB3L1 CREB3L2 CREB3L3 CREB3L4 CREB5 CREBL2 CREM CRX CSDC2 CSDE1 CTCF CUL1 CUL2 CUL3 CUL4A CUL4B CUL5 CUX1 CXXC1 DACH1 DBP DBX2 DDIT3 DEAF1 DEK DEPDC5 DEPDC7 DHX34 DHX57 DLX3 DLX5 DMAP1 DMRT2 DNAJC1 DNAJC2 DNAJC21 DPF1 DPF2 DR1 DRAP1 DSP DUSP12 DUXA DVL1 DVL2 DVL3 DZIP1 DZIP1L E2F2 E2F4 E2F6 EBF1 EBF3 EDF1 EEA1 EGR1 EGR2 EHF EIF3K ELF3 ELF4 ELF5 ELK3 ELK4 EMX2 EOMES EPAS1 ERF ERG ESR1 ESRRA ETS1 ETS2 ETV1 ETV2 ETV3 ETV4 ETV5 EWSR1 EXOC2 EZH1 FAM171B FARSA FARSB FBN1 FGD1 FIZ1 FLI1 FMNL2 FOS FOSB FOSL1 FOSL2 FOXA1 FOXA2 FOXC1 FOXC2 FOXF1 FOXF2 FOXJ1 FOXJ2 FOXL1 FOXO1 FOXO3 FOXO4 FOXP2 FOXS1 GABPA GATA1 GATA2 GATA3 GATA6 GATAD1 GATAD2A GATAD2B GFI1 GFI1B GLI1 GLI2 GLI3 GLIS1 GLIS2 GLIS3 GMEB1 GMEB2 GON4L GPATCH8 GPR155 GRHL1 GRHL2 GRHL3 GTF2E2 GTF2F1 GTF2F2 GTF2H2 GTF2IRD2 GTF3A GZF1 H1-0 H1-10 H1-2 H1-4 H1-6 HAND1 HAND2 HBP1 HELZ HES1 HES4 HES5 HES6 HES7 HEY1 HEYL HHEX HIC1 HIC2 HIF1A HIF3A HLF HLX HMBOX1 HMG20A HMG20B HMGA1 HMGA2 HMGB1 HOMEZ HOPX HOXA10 HOXA11 HOXA13 HOXA3 HOXA5 HOXA7 HOXB13 HOXB2 HOXB3 HOXB4 HOXB6 HOXB7 HOXC10 HOXC4 HOXC5 HOXC6 HOXC8 HOXC9 HOXD1 HOXD10 HOXD13 HOXD4 HOXD8 HOXD9 HP1BP3 ID1 ID2 ID3 ID4 IFI16 IKZF1 IKZF2 IKZF3 IKZF5 INF2 IRF1 IRF2 IRF3 IRF4 IRF5 IRF6 IRF7 IRF8 IRF9 IRX2 IRX3 IRX5 JAZF1 JDP2 JUN JUNB JUND KAT5 KCMF1 KIAA1549 KIN KLF1 KLF10 KLF11 KLF12 KLF13 KLF14 KLF15 KLF16 KLF2 KLF3 KLF4 KLF5 KLF6 KLF7 KLF9 LARP1 LARP4 LARP6 LARP7 LBX2 LENG9 LGR4 LHX6 LYL1 MACF1 MAF MAFB MAFG MAFK MATR3 MAX MAZ MBD1 MBNL1 MBNL2 MBNL3 MECP2 MEF2A MEF2C MEF2D MEIS1 MEIS2 MEIS3 MEOX1 MEOX2 MET MGA MGMT MINK1 MITF MKRN1 MKRN2 MKRN3 MKX MLLT3 MLX MLXIP MLXIPL MRPL28 MRRF MSC MST1R MSX1 MTA1 MTA2 MTA3 MXD1 MXD4 MXI1 MYB MYC MYCN MYF6 MYOD1 MYOG MYSM1 NANOG NCOA1 NCOA2 NCOA3 NCOR1 NCOR2 NFATC1 NFATC2 NFATC4 NFE2 NFE2L1 NFE2L2 NFE2L3 NFIA NFIB NFIC NFIL3 NFIX NFKB2 NFRKB NFYB NFYC NOTO NPAS2 NR0B2 NR1D1 NR1D2 NR1H2 NR1H3 NR2F1 NR2F2 NR2F6 NR4A1 NR4A2 NR5A1 NRF1 NRK NUP42 OLIG1 OLIG2 OSR2 OVOL1 PATZ1 PAWR PAX3 PAX9 PBRM1 PBX1 PBX2 PCSK6 PDS5B PHB2 PHF20 PHF21A PITX2 PKHD1 PKHD1L1 PKNOX1 PKNOX2 PLAG1 PLAGL1 PLAGL2 PLEK PLEK2 PLEKHA4 PLXNA1 PLXNA2 PLXNA3 PLXNA4 PLXNB1 PLXNB2 PLXNB3 PLXNC1 PLXND1 PMS1 POGK POLE3 POLR2L POU2F2 POU5F1 PPARA PPARD PPARG PPP1R10 PPP1R13L PRB3 PRDM1 PRDM5 PRDM6 PRDM7 PREB PROX1 PRR12 PRR3 PRRX1 PRRX2 PSMD11 PSMD12 RAG1 RAPGEF3 RAPGEF4 RAPGEF5 RARA RARB RARG RAX2 RBM10 RBM20 RBM22 RBM26 RBM27 RBM5 RBM6 RBPJ RC3H1 RC3H2 RCOR3 RELA RELB RELL2 REPIN1 RERE REST RFX2 RFX5 RFXANK RGS11 RGS9 RIOK2 RLF RNASE2 RNF113A RNF113B RNF114 RNF125 RNF166 RORA RORC RUNX1 RUNX2 RUNX3 RXRA RXRG SALL2 SATB1 SCML4 SEBOX SEMA4A SETBP1 SETDB1 SF3A2 SF3A3 SHOX SHOX2 SHPRH SIX1 SIX2 SKIL SLC22A4 SLC2A4RG SLC30A9 SLC39A10 SMAD1 SMAD3 SMAD4 SMAD6 SMAD7 SMAD9 SMARCA1 SMARCA5 SMARCC1 SMARCC2 SMARCE1 SNAI1 SNAI2 SNAI3 SNAPC4 SOHLH2 SORBS2 SOX10 SOX13 SOX15 SOX17 SOX18 SOX2 SOX4 SOX5 SOX6 SOX7 SOX8 SOX9 SP1 SP100 SP110 SP140 SP2 SP3 SP7 SPDEF SPI1 SPIB SRCAP SREBF1 SREBF2 SSB SSH1 SSH2 SSH3 SSRP1 STAT1 STAT3 STAT4 STAT5A STAT5B STAT6 SUZ12 TAL1 TAL2 TAX1BP1 TBX1 TBX15 TBX18 TBX19 TBX2 TBX20 TBX21 TBX3 TBX5 TBX6 TCEAL8 TCF15 TCF21 TCF23 TCF24 TCF25 TCF3 TCF4 TCF7 TCF7L1 TCF7L2 TEAD1 TEAD2 TEAD4 TEF TERF1 TERF2 TERF2IP TFAM TFAP2A TFAP2B TFAP2C TFAP2D TFCP2 TFCP2L1 TFDP2 TFE3 TFEB TFEC TGIF1 TGIF2LX THAP1 THAP11 THAP3 THAP7 THRA TIGD2 TIPARP TOX TOX2 TOX4 TP63 TRAFD1 TRIM3 TRIM32 TRIT1 TRPS1 TSC22D1 TSC22D3 TSC22D4 TSHZ1 TSHZ2 TSHZ3 TUT1 TUT7 TWIST1 U2AF1 U2AF1L4 UBE2K UBP1 UBR4 UBTF UNK UNKL USF1 USF2 USP39 VDR VEZF1 VPS72 WIZ WT1 XBP1 XPA YBX1 YOD1 YY1 ZBED1 ZBED2 ZBP1 ZBTB11 ZBTB16 ZBTB17 ZBTB20 ZBTB22 ZBTB25 ZBTB3 ZBTB33 ZBTB37 ZBTB4 ZBTB40 ZBTB47 ZBTB48 ZBTB5 ZBTB7A ZBTB7B ZBTB7C ZBTB9 ZC3H10 ZC3H11A ZC3H13 ZC3H14 ZC3H15 ZC3H18 ZC3H4 ZC3H6 ZC3H7A ZDHHC19 ZEB1 ZEB2 ZFHX3 ZFHX4 ZFP14 ZFP28 ZFP30 ZFP36 ZFP36L1 ZFP36L2 ZFP37 ZFP42 ZFP57 ZFP62 ZFP64 ZFP82 ZFP91 ZFP92 ZFPM1 ZFPM2 ZFR ZFX ZGPAT ZHX1 ZHX2 ZHX3 ZIC1 ZKSCAN1 ZKSCAN3 ZKSCAN4 ZKSCAN5 ZMAT2 ZMAT3 ZNF101 ZNF114 ZNF117 ZNF124 ZNF143 ZNF146 ZNF148 ZNF154 ZNF16 ZNF174 ZNF175 ZNF177 ZNF18 ZNF182 ZNF189 ZNF2 ZNF20 ZNF207 ZNF212 ZNF213 ZNF217 ZNF219 ZNF22 ZNF226 ZNF229 ZNF23 ZNF25 ZNF251 ZNF26 ZNF260 ZNF266 ZNF274 ZNF275 ZNF276 ZNF277 ZNF280A ZNF280D ZNF281 ZNF282 ZNF284 ZNF292 ZNF296 ZNF3 ZNF311 ZNF319 ZNF32 ZNF324 ZNF326 ZNF331 ZNF333 ZNF354C ZNF358 ZNF362 ZNF366 ZNF384 ZNF385A ZNF394 ZNF395 ZNF407 ZNF408 ZNF41 ZNF410 ZNF415 ZNF423 ZNF428 ZNF436 ZNF44 ZNF451 ZNF462 ZNF467 ZNF471 ZNF473 ZNF474 ZNF48 ZNF487 ZNF488 ZNF490 ZNF491 ZNF496 ZNF497 ZNF503 ZNF512 ZNF512B ZNF513 ZNF521 ZNF524 ZNF526 ZNF528 ZNF532 ZNF541 ZNF552 ZNF565 ZNF568 ZNF570 ZNF575 ZNF579 ZNF580 ZNF581 ZNF583 ZNF586 ZNF589 ZNF592 ZNF593 ZNF597 ZNF598 ZNF608 ZNF623 ZNF629 ZNF638 ZNF644 ZNF646 ZNF652 ZNF655 ZNF660 ZNF664 ZNF668 ZNF669 ZNF672 ZNF674 ZNF683 ZNF687 ZNF688 ZNF689 ZNF691 ZNF692 ZNF696 ZNF699 ZNF703 ZNF705A ZNF706 ZNF71 ZNF710 ZNF711 ZNF713 ZNF721 ZNF740 ZNF746 ZNF747 ZNF750 ZNF764 ZNF768 ZNF770 ZNF771 ZNF782 ZNF786 ZNF790 ZNF8 ZNF80 ZNF804A ZNF81 ZNF821 ZNF829 ZNF830 ZNF837 ZNF839 ZNF91 ZRSR2 ZSCAN10 ZSCAN21 ZSCAN5B ZZZ3
Column: jci-134-176161-s070.xlsx-12-Term

Genes (13): ARHGEF2 ATP5PB CD9 CLN6 CRYAB EMP3 FBN1 GLUL LIPE PGM1 RAB27A VTN XRCC5
Column: jci-134-176161-s070.xlsx-13-Genes

Genes (444): A1BG ABCA8 ABCB9 ABHD12B ACBD3 ACHE ACO2 ACP1 ACTB ACTC1 ADD1 ADH1B ADH5 AK1 AKAP12 AKNA ALDOA ALOX5AP ANK1 ANKRD11 ANKRD2 ANO1 ANPEP ANXA1 ANXA13 ANXA2 ANXA3 ANXA4 ANXA5 ANXA6 ANXA7 AOC3 AP3D1 APCS APOL1 ARF3 ARHGDIA ATP2B1 ATP2B4 ATP5F1E ATP5MC1 ATRN AZGP1 BASP1 BCAP29 BDH2 BLVRB BPIFB1 BRI3BP BSG BST1 BTN3A3 C1QA C1QB C1QC C1R C1S C1orf52 C2 C3 C4A C4B C4BPA C4BPB C5 C6 C7 C8A C8B C8G C9 CA1 CA2 CALM3 CAPN1 CAPN2 CAPNS1 CAV1 CAV2 CCDC73 CCNB3 CD151 CD163 CD36 CD44 CD47 CD59 CD5L CDC42 CDK13 CEP295 CFB CFH CFHR2 CFI CHMP1A CLDN10 CLDN3 CLEC2A CLIC1 CLIC3 CLIC4 CLIC5 CNNM4 CNOT12 CNP COL18A1 COL1A1 COL23A1 COL4A2 COL6A3 COLEC12 COMP CP CPN1 CPN2 CPNE3 CRIP1 CRP CSNK1A1 CSTA CTSB CUL3 CYB5R3 CYBRD1 CYSTM1 DCD DDOST DENND5B DMD DNAJC5 DSC1 DSC2 DSP DST DSTN EHD1 EHD2 EHD4 EIF5A EMP2 EPB41 EPB41L2 EPB42 ERLIN2 EXOSC9 EZR F11R F12 F8 FBLN1 FBXO7 FCGBP FCN2 FCN3 FEM1A FERMT3 FGA FGB FGG FGL2 FKBP1A FLG2 FLNA FLOT1 FN3KRP FTH1 FTL FXYD1 GAK GALNT1 GDI2 GLUL GNA11 GNAI2 GNAI3 GNAQ GNAS GNB4 GNG12 GSS GTSE1 HAPLN4 HEBP1 HEG1 HINT1 HM13 HNRNPUL2 HP HPCAL1 HPR HPX HRNR HSD17B10 HSPA1B HSPB1 HYDIN IFT172 IFT27 IGLL5 INPP5A IPO5 IRS4 ITGAV ITGB1 ITGB3 ITIH3 ITIH4 JCHAIN JUP KCNAB2 KCNT1 KDELR1 KDM4C KEL KRT1 KRT10 KRT14 KRT2 KRT5 KRT78 KRT9 LAP3 LASP1 LBP LDHA LGALS1 LGALS3BP LIMA1 LNPK LRG1 LRRC31 LRRN4 MASP1 MATN2 MBL2 MDH1 MGST3 MIF MOB1B MSLN MSN MT-ATP6 MT-CO2 MXD4 MYCBP2 MYCL MYL6 MYO1C MYO1D MYOF N4BP2 NCSTN NDUFB3 NECTIN2 NEDD8 NHERF1 NIBAN1 NIBAN2 NME2 NPTN NT5E NUP188 OGN OLFML2B OR1M1 ORM1 ORM2 OVGP1 PBRM1 PCDHGC5 PCNX1 PCYOX1 PDCL PEBP1 PFN1 PGK1 PGLYRP2 PGRMC2 PHB1 PHPT1 PIGR PIK3CB PLA2G6 PLCB1 PLOD3 PLP2 PLTP PMEL PNP PODXL PPIA PPL PPP2CB PRDX1 PRDX2 PRDX6 PRKCA PRNP PROS1 PSMD3 PSME2 PTGFRN PTPN1 PTX3 PYROXD2 RAB10 RAB11A RAB1A RAB5B RAB5C RAC1 RAD23B RALA RALB RAP1A RAP1B RAP2B RDX RHCE RHOA RIOK1 RNH1 RP2 RPL35 RPN2 RPS11 RPS13 RPS16 RPS18 RPS23 RPS4X RPS5 RPS6 RPS9 RRAS RRAS2 RRM2B RSAD2 RTN3 RUVBL1 RUVBL2 S100A10 S100A4 S100A6 S100A7 SAA1 SAA4 SCAMP3 SCAMP4 SDHB SEC11A SELENBP1 SEPTIN2 SEPTIN7 SEPTIN8 SERPINA1 SERPINA3 SERPINA4 SERPINB3 SERPINF1 SERPING1 SH3BGRL3 SH3BP4 SLC14A1 SLC16A1 SLC25A3 SLC25A4 SLC25A6 SLC28A3 SLC29A1 SLC2A1 SLC2A3 SLC4A1 SLC4A2 SMIM1 SNX6 SOD1 SPCS2 SPTA1 SPTAN1 SPTB SRI SSR1 STING1 STOM STT3A STXBP1 SUB1 SUSD2 TAP1 TCN1 TECTA TFRC TGFBI TGM2 THY1 TKT TLN1 TMBIM1 TMED2 TMED4 TMEM119 TMEM14C TMEM43 TMEM64 TMSB4X TMX3 TNXB TPI1 TPM1 TPM3 TRMT1 TRMT1L TSPAN4 TSPO TTC9B TUBA1B TUBB TUBB4B TXN UBAP1 UBE2F UBE2N UCHL1 UGGT1 UPK1B UPK3B UQCRQ VAT1 VCP VDAC2 VSIR VTA1 XK YARS1 YWHAB YWHAE YWHAG YWHAZ ZMYM1 ZNF225 ZNF317 ZNF672
Column: jci-134-176161-s070.xlsx-16_Diagn_vs_Relapses-Protein_Name

Genes (1700): ADAMTS17 ADAMTS19 ADAR ADNP ADNP2 AEBP2 AFF1 AFF3 AFF4 AHCTF1 AHDC1 AHR AIRE AKAP8 AKAP8L AKNA ALX1 ALX3 ALX4 ANAPC2 ANKZF1 APTX AR ARGFX ARID2 ARID3A ARID5B ARNT ARNT2 ARX ASCL2 ASCL3 ASCL4 ASH1L ATF1 ATF2 ATF3 ATF4 ATF5 ATF6 ATF7 ATMIN ATOH1 ATOH7 ATOH8 ATXN7 BACH1 BACH2 BARHL1 BARHL2 BARX1 BARX2 BATF BATF2 BATF3 BAZ2A BAZ2B BBX BCL11A BCL11B BCL6 BCL6B BCLAF1 BDP1 BMAL1 BMAL2 BMP2 BNC1 BNC2 BOLA1 BOLA3 BPNT1 BRD9 BRPF1 CAMTA1 CAMTA2 CARHSP1 CASP8AP2 CASZ1 CBFB CBLL1 CBLL2 CBX2 CCDC71 CD36 CDC5L CDX1 CDX2 CDX4 CEBPA CEBPB CEBPE CEBPG CEBPZ CENPB CENPT CHD1 CHD2 CHD6 CHD7 CHD9 CHRAC1 CIC CIZ1 CLOCK COPS2 COPS3 COPS4 CPSF4 CPSF4L CPXCR1 CREB1 CREB3 CREB3L1 CREB3L2 CREB3L3 CREB3L4 CREB5 CREBL2 CREBZF CREM CRX CSDC2 CSDE1 CTCF CTCFL CUL1 CUL2 CUL3 CUL4A CUL4B CUL5 CUX1 CUX2 CXXC1 DACH1 DACH2 DBP DBX1 DBX2 DDIT3 DEAF1 DEK DEPDC1 DEPDC1B DEPDC4 DEPDC5 DEPDC7 DHX34 DHX57 DLX1 DLX2 DLX3 DLX4 DLX5 DLX6 DMAP1 DMBX1 DMC1 DMRT1 DMRT2 DMRT3 DMRTA1 DMRTA2 DMRTB1 DMRTC2 DMTF1 DNAJC1 DNAJC2 DNAJC21 DOT1L DPF1 DPF2 DPF3 DPRX DR1 DRAP1 DRGX DSP DUS3L DUSP12 DUXA DVL1 DVL2 DVL3 DZIP1 DZIP1L E2F1 E2F2 E2F3 E2F4 E2F5 E2F6 E2F7 E2F8 E4F1 EBF1 EBF3 EBF4 EDF1 EEA1 EGR1 EGR2 EGR3 EGR4 EHF EIF3K ELF2 ELF3 ELF4 ELF5 ELK3 ELK4 EMX1 EMX2 EN1 EN2 EOMES EP400 EPAS1 ERF ERG ESR1 ESR2 ESRRA ESRRB ESRRG ESX1 ETS1 ETS2 ETV1 ETV2 ETV3 ETV3L ETV4 ETV5 ETV6 ETV7 EWSR1 EXOC2 EZH1 EZH2 FAM170A FAM171B FARSA FARSB FBN1 FBXO41 FERD3L FEV FEZF1 FEZF2 FGD1 FIZ1 FLI1 FMNL2 FOS FOSB FOSL1 FOSL2 FOXA1 FOXA2 FOXA3 FOXC1 FOXC2 FOXD2 FOXD3 FOXD4 FOXD4L1 FOXD4L3 FOXD4L5 FOXD4L6 FOXE1 FOXE3 FOXF1 FOXF2 FOXG1 FOXH1 FOXI1 FOXI2 FOXJ1 FOXJ2 FOXJ3 FOXK1 FOXK2 FOXL1 FOXL2 FOXM1 FOXN1 FOXN2 FOXN3 FOXN4 FOXO1 FOXO3 FOXO4 FOXO6 FOXP1 FOXP2 FOXP3 FOXP4 FOXQ1 FOXR1 FOXR2 FOXS1 GABPA GABPB1 GATA1 GATA2 GATA3 GATA4 GATA5 GATA6 GATAD1 GATAD2A GATAD2B GBX1 GBX2 GCM1 GCM2 GFI1 GFI1B GLI1 GLI2 GLI3 GLIS1 GLIS2 GLIS3 GMEB1 GMEB2 GON4L GPATCH8 GPR155 GRHL1 GRHL2 GRHL3 GRM6 GSC GSC2 GSX1 GSX2 GTF2E2 GTF2F1 GTF2F2 GTF2H2 GTF2IRD2 GTF2IRD2B GTF3A GZF1 H1-0 H1-1 H1-10 H1-2 H1-3 H1-4 H1-5 H1-6 H1-8 HAND1 HAND2 HBP1 HDX HELT HELZ HES1 HES2 HES3 HES4 HES5 HES6 HES7 HESX1 HEY1 HEY2 HEYL HHEX HIC1 HIC2 HIF1A HIF3A HIVEP1 HIVEP2 HIVEP3 HLF HLX HMBOX1 HMG20A HMG20B HMGA1 HMGA2 HMGB1 HMGB2 HMGB3 HMGB4 HMX1 HMX2 HMX3 HNF1A HNF1B HNF4A HNF4G HOMEZ HOPX HOXA1 HOXA10 HOXA11 HOXA13 HOXA2 HOXA3 HOXA4 HOXA5 HOXA6 HOXA7 HOXA9 HOXB1 HOXB13 HOXB2 HOXB3 HOXB4 HOXB5 HOXB6 HOXB7 HOXB8 HOXB9 HOXC10 HOXC11 HOXC12 HOXC13 HOXC4 HOXC5 HOXC6 HOXC8 HOXC9 HOXD1 HOXD10 HOXD11 HOXD13 HOXD3 HOXD4 HOXD8 HOXD9 HP1BP3 HSF2 HSF4 HSF5 ID1 ID2 ID3 ID4 IFI16 IKZF1 IKZF2 IKZF3 IKZF4 IKZF5 INF2 INSM1 INSM2 IRF1 IRF2 IRF3 IRF4 IRF5 IRF6 IRF7 IRF8 IRF9 IRX1 IRX2 IRX3 IRX4 IRX5 IRX6 ISL1 ISL2 ISX JAZF1 JDP2 JRKL JUN JUNB JUND KAT5 KCMF1 KIAA1549 KIN KLF1 KLF10 KLF11 KLF12 KLF13 KLF14 KLF15 KLF16 KLF17 KLF2 KLF3 KLF4 KLF5 KLF6 KLF7 KLF8 KLF9 KNTC1 KRABD5 LARP1 LARP4 LARP6 LARP7 LBX1 LBX2 LCOR LCORL LEF1 LENG9 LEUTX LGR4 LHX1 LHX2 LHX3 LHX4 LHX5 LHX6 LHX8 LHX9 LIN28B LMX1A LMX1B LYL1 MACF1 MAEL MAF MAFA MAFB MAFF MAFG MAFK MATR3 MAX MAZ MBD1 MBD2 MBD3 MBD4 MBNL1 MBNL2 MBNL3 MECP2 MEF2A MEF2B MEF2C MEF2D MEIS1 MEIS2 MEIS3 MEOX1 MEOX2 MESP1 MESP2 MET MGA MGMT MIER1 MIER2 MIER3 MINK1 MITF MIXL1 MKRN1 MKRN2 MKRN3 MKX MLLT1 MLLT3 MLX MLXIP MLXIPL MNT MNX1 MRPL28 MRRF MSC MSGN1 MST1R MSX1 MSX2 MTA1 MTA2 MTA3 MXD1 MXD3 MXD4 MXI1 MYB MYBL1 MYBL2 MYC MYCN MYF5 MYF6 MYNN MYOD1 MYOG MYSM1 MYT1 MYT1L MZF1 NANOG NCOA1 NCOA2 NCOA3 NCOR1 NCOR2 NEUROD1 NEUROD2 NEUROD6 NEUROG1 NEUROG2 NEUROG3 NFAT5 NFATC1 NFATC2 NFATC3 NFATC4 NFE2 NFE2L1 NFE2L2 NFE2L3 NFIA NFIB NFIC NFIL3 NFIX NFKB1 NFKB2 NFRKB NFX1 NFXL1 NFYA NFYB NFYC NHLH1 NHLH2 NKRF NOBOX NOC3L NOC4L NOTO NPAS1 NPAS2 NPAS3 NPAS4 NR0B1 NR0B2 NR1D1 NR1D2 NR1H2 NR1H3 NR1H4 NR1I2 NR1I3 NR2C1 NR2C2 NR2E1 NR2E3 NR2F1 NR2F2 NR2F6 NR3C1 NR3C2 NR4A1 NR4A2 NR4A3 NR5A1 NR5A2 NR6A1 NRF1 NRK NRL NUFIP1 NUP42 OLIG1 OLIG2 OLIG3 ONECUT1 ONECUT2 ONECUT3 OSR2 OTOP3 OTP OTX1 OTX2 OVOL1 OVOL2 PARP12 PATZ1 PAWR PAX1 PAX2 PAX3 PAX4 PAX5 PAX6 PAX7 PAX8 PAX9 PBRM1 PBX1 PBX2 PBX3 PBX4 PCGF6 PCSK6 PDS5B PDX1 PGR PHB2 PHF20 PHF21A PHOX2A PHOX2B PITX1 PITX2 PITX3 PKHD1 PKHD1L1 PKNOX1 PKNOX2 PLAG1 PLAGL1 PLAGL2 PLEK PLEK2 PLEKHA4 PLXNA1 PLXNA2 PLXNA3 PLXNA4 PLXNB1 PLXNB2 PLXNB3 PLXNC1 PLXND1 PMS1 POGK POGZ POLE3 POLE4 POLR2L POU1F1 POU2F1 POU2F2 POU2F3 POU3F1 POU3F3 POU3F4 POU4F1 POU4F2 POU4F3 POU5F1 POU6F1 POU6F2 PPARA PPARD PPARG PPP1R10 PPP1R13L PPP2R3B PRB3 PRB4 PRDM1 PRDM10 PRDM12 PRDM13 PRDM14 PRDM15 PRDM16 PRDM2 PRDM4 PRDM5 PRDM6 PRDM7 PRDM8 PRDM9 PREB PRMT3 PROP1 PROX1 PROX2 PRR12 PRR3 PRRX1 PRRX2 PSMD11 PSMD12 PTF1A RAD51 RAG1 RAPGEF3 RAPGEF4 RAPGEF5 RARA RARB RARG RAX RAX2 RBAK RBM10 RBM20 RBM22 RBM26 RBM27 RBM5 RBM6 RBPJ RBPJL RC3H1 RC3H2 RCOR1 RCOR2 RCOR3 REL RELA RELB RELL2 REPIN1 RERE REST RFX1 RFX2 RFX3 RFX4 RFX5 RFX6 RFX7 RFXANK RGS11 RGS6 RGS7 RGS9 RHOXF1 RHOXF2 RHOXF2B RIOK2 RLF RNASE2 RNF113A RNF113B RNF114 RNF125 RNF138 RNF166 RORA RORB RORC RPA4 RREB1 RUNX1 RUNX2 RUNX3 RXRA RXRB RXRG SALL1 SALL2 SALL3 SALL4 SATB1 SATB2 SCAPER SCML4 SCRT1 SCRT2 SEBOX SEMA4A SETBP1 SETDB1 SETDB2 SF3A2 SF3A3 SHOX SHOX2 SHPRH SIM1 SIM2 SIX1 SIX2 SIX3 SIX4 SIX5 SKIL SLC22A4 SLC2A4RG SLC30A9 SLC39A10 SLC4A10 SMAD1 SMAD2 SMAD3 SMAD4 SMAD5 SMAD6 SMAD7 SMAD9 SMARCA1 SMARCA5 SMARCC1 SMARCC2 SMARCE1 SNAI1 SNAI2 SNAI3 SNAPC4 SOHLH1 SOHLH2 SORBS2 SOX1 SOX10 SOX11 SOX12 SOX13 SOX14 SOX15 SOX17 SOX18 SOX2 SOX21 SOX3 SOX30 SOX4 SOX5 SOX6 SOX7 SOX8 SOX9 SP1 SP100 SP110 SP140 SP2 SP3 SP4 SP5 SP6 SP7 SP8 SPDEF SPI1 SPIB SPIC SRCAP SREBF1 SREBF2 SRF SRY SSB SSH1 SSH2 SSH3 SSRP1 ST18 STAT1 STAT2 STAT3 STAT4 STAT5A STAT5B STAT6 SUZ12 TAL1 TAL2 TAX1BP1 TBR1 TBX1 TBX10 TBX15 TBX18 TBX19 TBX2 TBX20 TBX21 TBX22 TBX3 TBX4 TBX5 TBX6 TBXT TCEAL8 TCF12 TCF15 TCF19 TCF20 TCF21 TCF23 TCF24 TCF25 TCF3 TCF4 TCF7 TCF7L1 TCF7L2 TCFL5 TEAD1 TEAD2 TEAD3 TEAD4 TEF TERF1 TERF2 TERF2IP TFAM TFAP2A TFAP2B TFAP2C TFAP2D TFAP2E TFAP4 TFCP2 TFCP2L1 TFDP1 TFDP2 TFDP3 TFE3 TFEB TFEC TGIF1 TGIF2 TGIF2LX TGIF2LY THAP1 THAP10 THAP11 THAP2 THAP3 THAP4 THAP5 THAP6 THAP7 THAP8 THAP9 THRA THRB TIGD2 TIGD3 TIGD4 TIGD5 TIGD6 TIGD7 TIPARP TLX1 TLX2 TLX3 TOE1 TOX TOX2 TOX3 TOX4 TP53 TP63 TP73 TPRX1 TRAFD1 TRERF1 TRIM23 TRIM3 TRIM32 TRIT1 TRMT1 TRPS1 TSC22D1 TSC22D2 TSC22D3 TSC22D4 TSHZ1 TSHZ2 TSHZ3 TUB TUT1 TUT4 TUT7 TWIST1 U2AF1 U2AF1L4 UBE2K UBP1 UBR4 UBTF UNCX UNK UNKL USF1 USF2 USP39 VAX1 VAX2 VDR VENTX VEZF1 VPS72 VSX1 VSX2 WDHD1 WIZ WNT8B WT1 XBP1 XPA YBX1 YBX2 YEATS2 YEATS4 YOD1 YY1 YY2 ZBED1 ZBED2 ZBED3 ZBED4 ZBP1 ZBTB1 ZBTB10 ZBTB11 ZBTB12 ZBTB16 ZBTB17 ZBTB2 ZBTB20 ZBTB22 ZBTB24 ZBTB25 ZBTB26 ZBTB3 ZBTB32 ZBTB33 ZBTB34 ZBTB35 ZBTB37 ZBTB38 ZBTB39 ZBTB4 ZBTB40 ZBTB41 ZBTB43 ZBTB44 ZBTB45 ZBTB46 ZBTB47 ZBTB48 ZBTB5 ZBTB6 ZBTB7A ZBTB7B ZBTB7C ZBTB9 ZC3H10 ZC3H11A ZC3H13 ZC3H14 ZC3H15 ZC3H18 ZC3H3 ZC3H4 ZC3H6 ZC3H7A ZC3H7B ZC3H8 ZC3HAV1 ZDHHC11 ZDHHC19 ZEB1 ZEB2 ZFAT ZFHX2 ZFHX3 ZFHX4 ZFP1 ZFP14 ZFP2 ZFP28 ZFP3 ZFP30 ZFP36 ZFP36L1 ZFP36L2 ZFP37 ZFP41 ZFP42 ZFP57 ZFP62 ZFP64 ZFP82 ZFP90 ZFP91 ZFP92 ZFPM1 ZFPM2 ZFR ZFR2 ZFX ZFY ZFYVE26 ZGPAT ZHX1 ZHX2 ZHX3 ZIC1 ZIC2 ZIC3 ZIC4 ZIC5 ZIK1 ZIM2 ZIM3 ZKSCAN1 ZKSCAN2 ZKSCAN3 ZKSCAN4 ZKSCAN5 ZMAT1 ZMAT2 ZMAT3 ZMAT4 ZMAT5 ZNF10 ZNF100 ZNF101 ZNF107 ZNF114 ZNF117 ZNF12 ZNF121 ZNF124 ZNF132 ZNF133 ZNF134 ZNF135 ZNF136 ZNF138 ZNF14 ZNF140 ZNF141 ZNF142 ZNF143 ZNF146 ZNF148 ZNF154 ZNF155 ZNF157 ZNF16 ZNF160 ZNF165 ZNF169 ZNF17 ZNF174 ZNF175 ZNF177 ZNF18 ZNF180 ZNF181 ZNF182 ZNF184 ZNF189 ZNF19 ZNF195 ZNF197 ZNF2 ZNF20 ZNF200 ZNF202 ZNF205 ZNF207 ZNF208 ZNF211 ZNF212 ZNF213 ZNF214 ZNF215 ZNF217 ZNF219 ZNF22 ZNF221 ZNF222 ZNF223 ZNF224 ZNF226 ZNF227 ZNF229 ZNF23 ZNF230 ZNF232 ZNF233 ZNF234 ZNF235 ZNF236 ZNF239 ZNF24 ZNF248 ZNF25 ZNF250 ZNF251 ZNF253 ZNF254 ZNF256 ZNF257 ZNF26 ZNF260 ZNF263 ZNF264 ZNF266 ZNF267 ZNF268 ZNF273 ZNF274 ZNF275 ZNF276 ZNF277 ZNF28 ZNF280A ZNF280B ZNF280C ZNF280D ZNF281 ZNF282 ZNF283 ZNF284 ZNF286A ZNF287 ZNF292 ZNF296 ZNF3 ZNF30 ZNF300 ZNF302 ZNF304 ZNF311 ZNF316 ZNF317 ZNF318 ZNF319 ZNF32 ZNF320 ZNF324 ZNF326 ZNF329 ZNF331 ZNF333 ZNF334 ZNF335 ZNF337 ZNF33A ZNF33B ZNF34 ZNF341 ZNF343 ZNF345 ZNF346 ZNF347 ZNF35 ZNF350 ZNF354A ZNF354B ZNF354C ZNF358 ZNF362 ZNF365 ZNF366 ZNF367 ZNF37A ZNF382 ZNF383 ZNF384 ZNF385A ZNF385B ZNF385C ZNF385D ZNF391 ZNF394 ZNF395 ZNF396 ZNF398 ZNF404 ZNF407 ZNF408 ZNF41 ZNF410 ZNF414 ZNF415 ZNF416 ZNF417 ZNF418 ZNF419 ZNF420 ZNF423 ZNF425 ZNF426 ZNF428 ZNF429 ZNF43 ZNF430 ZNF431 ZNF432 ZNF433 ZNF436 ZNF438 ZNF439 ZNF44 ZNF440 ZNF441 ZNF442 ZNF443 ZNF444 ZNF445 ZNF446 ZNF449 ZNF45 ZNF451 ZNF454 ZNF460 ZNF461 ZNF462 ZNF467 ZNF468 ZNF470 ZNF471 ZNF473 ZNF474 ZNF479 ZNF48 ZNF480 ZNF483 ZNF484 ZNF485 ZNF486 ZNF487 ZNF488 ZNF490 ZNF491 ZNF493 ZNF496 ZNF497 ZNF500 ZNF501 ZNF502 ZNF503 ZNF506 ZNF507 ZNF510 ZNF511 ZNF512 ZNF512B ZNF513 ZNF514 ZNF516 ZNF517 ZNF518A ZNF518B ZNF519 ZNF521 ZNF524 ZNF526 ZNF527 ZNF528 ZNF529 ZNF532 ZNF536 ZNF540 ZNF541 ZNF543 ZNF544 ZNF546 ZNF547 ZNF548 ZNF549 ZNF550 ZNF551 ZNF552 ZNF554 ZNF555 ZNF556 ZNF557 ZNF558 ZNF559 ZNF560 ZNF561 ZNF562 ZNF563 ZNF564 ZNF565 ZNF566 ZNF567 ZNF568 ZNF569 ZNF57 ZNF570 ZNF571 ZNF572 ZNF573 ZNF574 ZNF575 ZNF576 ZNF577 ZNF578 ZNF579 ZNF580 ZNF581 ZNF582 ZNF583 ZNF584 ZNF585A ZNF585B ZNF586 ZNF587 ZNF589 ZNF592 ZNF593 ZNF594 ZNF595 ZNF596 ZNF597 ZNF598 ZNF599 ZNF600 ZNF605 ZNF606 ZNF607 ZNF608 ZNF609 ZNF610 ZNF611 ZNF613 ZNF615 ZNF616 ZNF618 ZNF619 ZNF620 ZNF621 ZNF622 ZNF623 ZNF624 ZNF625 ZNF626 ZNF627 ZNF628 ZNF629 ZNF638 ZNF639 ZNF641 ZNF644 ZNF646 ZNF648 ZNF649 ZNF652 ZNF653 ZNF654 ZNF655 ZNF658 ZNF660 ZNF662 ZNF664 ZNF665 ZNF667 ZNF668 ZNF669 ZNF671 ZNF672 ZNF674 ZNF675 ZNF676 ZNF677 ZNF678 ZNF679 ZNF680 ZNF681 ZNF682 ZNF683 ZNF684 ZNF687 ZNF688 ZNF689 ZNF69 ZNF691 ZNF692 ZNF695 ZNF696 ZNF697 ZNF699 ZNF7 ZNF70 ZNF700 ZNF701 ZNF703 ZNF704 ZNF705A ZNF705D ZNF706 ZNF707 ZNF708 ZNF709 ZNF71 ZNF710 ZNF711 ZNF713 ZNF714 ZNF716 ZNF717 ZNF718 ZNF721 ZNF738 ZNF74 ZNF740 ZNF746 ZNF747 ZNF749 ZNF750 ZNF75A ZNF75D ZNF76 ZNF761 ZNF763 ZNF764 ZNF765 ZNF766 ZNF768 ZNF77 ZNF770 ZNF771 ZNF772 ZNF773 ZNF774 ZNF775 ZNF776 ZNF777 ZNF778 ZNF780A ZNF780B ZNF782 ZNF783 ZNF784 ZNF786 ZNF787 ZNF789 ZNF79 ZNF790 ZNF791 ZNF792 ZNF793 ZNF799 ZNF8 ZNF80 ZNF800 ZNF804A ZNF804B ZNF805 ZNF808 ZNF81 ZNF821 ZNF823 ZNF827 ZNF829 ZNF83 ZNF830 ZNF831 ZNF835 ZNF836 ZNF837 ZNF839 ZNF84 ZNF841 ZNF843 ZNF845 ZNF846 ZNF85 ZNF875 ZNF90 ZNF91 ZNF92 ZNF93 ZNF98 ZNF99 ZNFX1 ZRSR2 ZSCAN1 ZSCAN10 ZSCAN12 ZSCAN16 ZSCAN18 ZSCAN2 ZSCAN20 ZSCAN21 ZSCAN22 ZSCAN23 ZSCAN29 ZSCAN4 ZSCAN5A ZSCAN5B ZSCAN5C ZUP1 ZXDA ZXDB ZXDC ZZZ3
Column: jci-134-176161-s070.xlsx-17-Term

Genes (152): A1BG ACBD3 ACO2 ACSL1 AIDA ANPEP ANXA2 ANXA3 ANXA4 ANXA5 ANXA6 APCS APOM ARHGDIA ATP1B1 ATP2B1 ATP2B4 ATP5F1E BRI3BP BSG BTN3A3 C1QB C4B C4BPA C4BPB CALM3 CAPN2 CAPNS1 CDC42 CDK13 CFI CLDN10 CLIC3 CLIC4 CLIC5 CNOT12 CNP COPG1 CRIP1 CYP2R1 CYSTM1 EEF1A1 EEF2 EIF3I EIF5A ENO1 EXOC3 EZR FABP5 FCGR3A FCN1 FEM1A FGA FGB FGG FGL2 FXYD1 GALNT1 GDI2 GGT1 GNAI2 GNB4 GNG12 GP9 GPI GPRC5A GSS HAPLN4 ICAM1 IPO5 ITGAV ITIH3 ITIH4 JCHAIN LDHA LGALS1 LIMA1 LMNB1 LNPK LPCAT2 LRRN4 LYZ MDH1 MDN1 MXD4 MYH1 MYO1B MYO1C N4BP2 NDUFB3 NHERF1 NME2 NPTN OLFML2B OR1M1 ORM1 PARK7 PBRM1 PCDHGC5 PFN1 PGK1 PGM1 PMEL PODXL PPIA PPP3CB PRDX1 PRDX2 PRDX6 PROS1 PTGFRN RAB1A RACK1 RAP1B RAP2B RHOA RPL26 RPL27 RPS16 RRAS RRAS2 S100A10 S100A4 S100A6 SELENBP1 SEPTIN10 SEPTIN11 SEPTIN7 SEPTIN8 SEPTIN9 SERPIND1 SH3BGRL SLC16A1 SLC29A1 SLC39A7 SOD1 STX5 TBC1D10A TMED7 TMEM64 TPI1 TSPAN4 TTF1 UBE2F UCHL1 VCAM1 VWF WDR11 YWHAG YWHAZ ZNF317 ZNF672
Column: jci-134-176161-s070.xlsx-21_Diagn_vs_Int-Protein_Name

Paper: PMC11093605 (part 3 of 4)
